Paper: PMC8502817
Source: Rummagene, which extracts columns of genes from supplementary tables. Genes are given as human symbols even where the study used another organism, and not in the table's order.

Column: Table2.XLSX-Sheet1-Database
Caption: Click here for additional data file
Genes (1685): ABCA5, ABCB1, ABCB11, ABCC1, ABCC11, ABCC2, ABCC3, ABCC4, ABCC5, ABCC6, ABCC8, ABCF1, ABCG2, ACACA, ACAD8, ACAN, ACAT1, ACE, ACE2, ACHE, ACKR3, ACOT7, ACOXL, ACP1, ACP5, ACR, ACSBG1, ACTA2, ACTB, ACTBL2, ACTG1, ACTG2, ACTR2, ACVRL1, ADA, ADAM10, ADAM15, ADAM17, ADAMTS12, ADAMTS13, ADAMTS4, ADAMTS5, ADAR, ADGRE5, ADI1, ADIPOQ, ADM, ADORA2A, ADORA3, ADRB2, ADRM1, AFF3, AGBL2, AGBL3, AGER, AGPAT1, AGRN, AGTR1, AHR, AHSA1, AHSG, AICDA, AIF1, AIFM2, AIMP2, AIRE, AKR1B1, AKR1B10, AKR1C1, AKR1C2, AKR1C4, AKR1D1, AKT1, AKT2, ALB, ALOX15, ALOX5, ALPK1, ALPL, ALPP, AMACR, AMBP, AMH, AMPD1, ANGPT1, ANGPT2, ANGPTL4, ANKH, ANKRD55, ANO8, ANP32B, ANPEP, ANXA1, ANXA3, ANXA5, AOC1, APC, APLN, APOA1, APOB, APOE, APOH, APOM, APP, APRT, AQP1, AQP5, AR, ARAP2, ARCN1, ARHGEF2, ARHGEF5, ARID5B, ARL15, ARMH1, ASB15, ASF1A, ASIC1, ASIC3, ASPN, ATAT1, ATF6B, ATG5, ATIC, ATM, ATN1, ATP2A1, ATP5F1E, ATP5MK, ATP6AP1, ATP6V0A2, ATP6V0D1, ATP6V0E2, ATP6V1B1, ATP6V1F, ATP6V1G2, ATXN2, B2M, B3GAT1, B3GNT2, B3GNT9, BACE1, BACH2, BAG6, BAIAP2L1, BANK1, BAX, BBC3, BCHE, BCL2, BCL2A1, BCL2L1, BCL2L11, BCL2L15, BCL6, BCR, BDKRB1, BDKRB2, BDNF, BECN1, BEST1, BGLAP, BGN, BIRC5, BLK, BLTP1, BMAL1, BMP2, BMP4, BMP6, BMP7, BMPR2, BMS1, BPI, BRAF, BRD2, BSG, BST1, BTG3, BTK, BTLA, BTNL2, C1QA, C1R, C2, C3, C4A, C4B, C4B_2, C5, C5AR1, C6orf47, C9orf72, CA2, CA3, CALCA, CALCR, CALD1, CALR, CAMK2B, CAMP, CAPZB, CARD14, CARD8, CARD9, CASP1, CASP10, CASP3, CASP8, CAST, CASTOR1, CAT, CAV1, CAV2, CBL, CBLL2, CCHCR1, CCK, CCL1, CCL11, CCL13, CCL17, CCL18, CCL19, CCL2, CCL20, CCL21, CCL22, CCL24, CCL26, CCL27, CCL3, CCL3L1, CCL4, CCL5, CCL7, CCL8, CCN1, CCN2, CCN6, CCNA2, CCND1, CCNG2, CCR1, CCR2, CCR3, CCR4, CCR5, CCR6, CCR7, CCR8, CCRL2, CD14, CD160, CD163, CD19, CD1A, CD1C, CD1E, CD2, CD226, CD24, CD244, CD247, CD27, CD274, CD276, CD28, CD34, CD36, CD38, CD3E, CD4, CD40, CD40LG, CD44, CD46, CD5, CD55, CD58, CD59, CD6, CD63, CD68, CD69, CD70, CD79A, CD80, CD81, CD83, CD84, CD86, CD8A, CD93, CDAN1, CDC42, CDC42EP1, CDC42EP3, CDH11, CDK4, CDK5RAP2, CDK6, CDKN1A, CDKN2A, CDKN2D, CDKN3, CDSN, CELA1, CELF2, CENPA, CENPB, CEP89, CERS6, CFAP20DC, CFB, CFH, CFHR2, CFI, CFLAR, CFP, CFTR, CGAS, CHD7, CHI3L1, CHRM3, CHST11, CHUK, CIITA, CILP, CISH, CLEC12A, CLEC16A, CLEC4A, CLIC1, CLOCK, CLSTN2, CLU, CLYBL, CMA1, CNR1, CNR2, CNTFR, CNTNAP2, CNTRL, COG6, COL11A1, COL11A2, COL1A1, COL1A2, COL2A1, COL4A1, COL5A1, COL9A1, COL9A2, COMP, COMT, COX5A, COXFA4L2, CP, CPA4, CPT2, CR1, CR2, CRABP2, CREB1, CREM, CRH, CRISP2, CRK, CRLF1, CRP, CRYGD, CSF1, CSF1R, CSF2, CSF2RA, CSF3, CSK, CSMD3, CSN1S1, CSNK2B, CSRP3, CST3, CST5, CSTA, CSTF3, CTHRC1, CTIF, CTLA4, CTNNB1, CTSB, CTSD, CTSG, CTSK, CTSL, CTSS, CUL5, CX3CL1, CX3CR1, CXCL1, CXCL10, CXCL11, CXCL12, CXCL13, CXCL16, CXCL2, CXCL3, CXCL5, CXCL6, CXCL8, CXCL9, CXCR1, CXCR2, CXCR3, CXCR4, CXCR5, CXCR6, CYBB, CYCS, CYP11B1, CYP11B2, CYP17A1, CYP19A1, CYP1A1, CYP1A2, CYP1B1, CYP21A2, CYP24A1, CYP27B1, CYP2A6, CYP2B6, CYP2C18, CYP2C19, CYP2C8, CYP2C9, CYP2D6, CYP2E1, CYP3A4, CYP3A43, CYP3A5, CYP3A7, CYP4A11, CYP4F22, CYRIB, DAXX, DBP, DCDC2C, DCLRE1C, DCN, DCT, DCTN4, DDA1, DDC, DDIT4, DDR1, DDR2, DDX39A, DDX39B, DDX41, DDX43, DDX6, DECR1, DEFB4A, DEK, DENND1A, DGKQ, DHFR, DHODH, DHX16, DHX40, DICER1, DKK1, DKK3, DLG2, DMD, DNASE1, DNASE1L3, DNASE2, DNMT1, DNMT3B, DNTT, DPEP1, DPP4, DRD2, DSG1, DSG3, E2F2, EBI3, EBNA1BP2, EBP, EDN1, EDNRA, EEF1A1, EGF, EGFL8, EGFR, EGR1, EHMT1, EHMT2, ELANE, ELAVL2, ELMO1, ELMO2, ELMOD2, ELN, EMCN, ENG, ENO1, ENO2, ENOX1, ENPP1, ENPP2, ENTPD1, EPHB1, EPHB2, EPO, ERAP1, ERAP2, ERBB2, ERG, ERICH1, ESR1, ESR2, ESRRA, ETFA, ETS1, EVPL, EXOSC10, EZH2, F13A1, F2, F2RL1, F3, F5, F9, FABP2, FADD, FADS1, FADS2, FAM107A, FAM167A, FAS, FASLG, FBL, FBN1, FBXL19, FBXW8, FCAR, FCER2, FCGR1A, FCGR2A, FCGR2B, FCGR2C, FCGR3A, FCGR3B, FCGRT, FCN1, FCN2, FCRL3, FCRLA, FGF1, FGF2, FGFR1, FHL1, FHL5, FKBP1A, FKBP5, FLACC1, FLG, FLNB, FLT1, FLT3LG, FMR1, FN1, FOLR2, FOS, FOSB, FOXC1, FOXO3, FOXO4, FOXP3, FPGS, FPR2, FRG2C, FRZB, FSCN1, FST, FSTL1, FTO, G6PD, GABBR1, GABBR2, GABPA, GADD45A, GADD45B, GALNT18, GART, GAS6, GAST, GATA3, GBP6, GC, GCG, GCH1, GDAP1, GDE1, GDF15, GDF5, GDNF, GEM, GFRA1, GGH, GGT1, GHR, GHRL, GHSR, GIN1, GLB1, GLP1R, GLS, GMPS, GNAQ, GNAS, GNE, GNL1, GNRH1, GOLGB1, GORASP1, GP1BA, GP6, GPANK1, GPC5, GPI, GPRC5A, GPSM3, GPT, GRAP2, GRB2, GRK2, GRK6, GRN, GSDMB, GSDME, GSN, GSR, GSTA1, GSTA2, GSTK1, GSTM1, GSTM2, GSTP1, GSTT1, GTF2H1, GTF2I, GUSB, GZMA, GZMB, H2AC18, H2BC21, H4C1, H4C11, H4C12, H4C13, H4C14, H4C15, H4C2, H4C3, H4C4, H4C5, H4C6, H4C8, H4C9, HAMP, HAPLN1, HAS1, HAS2, HAVCR1, HAVCR2, HBEGF, HCLS1, HDAC3, HDAC9, HECTD4, HFE, HGD, HGF, HIF1A, HJV, HLA-A, HLA-B, HLA-C, HLA-DMA, HLA-DMB, HLA-DOA, HLA-DOB, HLA-DPA1, HLA-DPB1, HLA-DQA1, HLA-DQA2, HLA-DQB1, HLA-DQB2, HLA-DQB3, HLA-DRA, HLA-DRB1, HLA-DRB3, HLA-DRB4, HLA-DRB5, HLA-E, HLA-G, HMGB1, HMGB2, HMGCR, HMOX1, HNRNPA2B1, HNRNPC, HNRNPDL, HOXC6, HOXD10, HOXD11, HOXD13, HOXD9, HP, HPGDS, HPRT1, HPSE, HRAS, HRH1, HRH2, HRH4, HSD11B1, HSD11B2, HSD17B8, HSD3B1, HSD3B2, HSP90AA1, HSPA14, HSPA1L, HSPA4, HSPA5, HSPD1, HSPG2, HTD2, HTR2A, HTR3A, HTRA1, IAPP, IBSP, ICAM1, ICAM2, ICAM3, ICOS, ICOSLG, IDO1, IFI16, IFIH1, IFNA1, IFNA13, IFNA2, IFNB1, IFNG, IFNGR1, IFNGR2, IFNL1, IGF1, IGF1R, IGF2, IGFBP1, IGFBP2, IGFBP3, IGFBP5, IKBKB, IKBKE, IKBKG, IKZF3, IL10, IL10RA, IL11, IL12A, IL12B, IL12RB1, IL12RB2, IL13, IL15, IL15RA, IL16, IL17A, IL17B, IL17D, IL17F, IL17RA, IL18, IL18BP, IL18R1, IL19, IL1A, IL1B, IL1R1, IL1R2, IL1RAP, IL1RAPL2, IL1RN, IL2, IL20, IL21, IL21R, IL22, IL22RA1, IL23A, IL23R, IL24, IL26, IL27, IL2RA, IL2RB, IL3, IL31, IL32, IL33, IL33R, IL34, IL36A, IL36RN, IL37, IL38, IL4, IL4R, IL5, IL6, IL6R, IL6ST, IL7, IL7R, IL9, ILF3, IMPDH1, IMPDH2, INPP5E, INS, IP6K3, IRAK1, IRAK4, IREB2, IRF1, IRF3, IRF4, IRF5, IRF8, IRS1, IRX1, ISG20, ITGA1, ITGA2, ITGA4, ITGA6, ITGAE, ITGAL, ITGAM, ITGAV, ITGAX, ITGB1, ITGB2, ITPA, ITPR3, IVL, JAK1, JAK2, JAK3, JAM3, JAZF1, JUN, JUNB, JUND, KCNQ2, KCNQ3, KDR, KHDRBS1, KIF26B, KIF5A, KIR2DL1, KIR2DL2, KIR2DL3, KIR2DS1, KIR2DS2, KIR3DL1, KIR3DL2, KIT, KITLG, KL, KLF2, KLK7, KLRB1, KLRC1, KLRC2, KLRC4-KLRK1, KLRD1, KLRK1, KNG1, KRAS, KRT14, KRT18, KRT20, KRT5, LACC1, LAIR1, LALBA, LANCL1, LBH, LBP, LBR, LCAT, LCE3B, LCE3C, LCK, LCN2, LECT2, LEP, LEPR, LGALS1, LGALS3, LGALS3BP, LGALS8, LGALS9, LHX2, LIF, LILRA3, LILRB1, LIN54, LMNA, LOC102723407, LOC102724971, LOC105379528, LORICRIN, LOX, LPA, LPAR1, LPAR2, LRBA, LRG1, LRP5, LRPPRC, LRRC18, LRRK2, LSM2, LST1, LTA, LTA4H, LTB, LTB4R, LTBR, LTF, LY6G5B, LY6G5C, LY6G6C, LY6G6D, LY6G6F, LY96, LYN, MAB21L2, MACIR, MAFB, MAGI3, MALT1, MAOA, MAP2K4, MAP2K6, MAP2K7, MAP3K14, MAP3K4, MAP3K5, MAP3K7, MAP3K8, MAP4K3, MAPK1, MAPK10, MAPK12, MAPK13, MAPK14, MAPK3, MAPK8, MAPKAPK5, MARCKS, MATN1, MATN3, MBL2, MBP, MC1R, MC2R, MC3R, MCCD1, MCHR1, MCL1, MDC1, MDGA2, MDK, MDM2, MECP2, MEFV, MFGE8, MGARP, MICA, MICB, MIF, MIP, MITF, MLANA, MLN, MMEL1, MMP1, MMP10, MMP12, MMP13, MMP14, MMP15, MMP17, MMP19, MMP2, MMP3, MMP7, MMP8, MMP9, MMRN1, MOB3B, MOCOS, MPG, MPIG6B, MPO, MPP1, MPZ, MRAP, MS4A1, MSC, MSH5, MSI1, MSN, MSRA, MSTN, MT-CO2, MT-CYB, MTF1, MTHFD1, MTHFR, MTOR, MTR, MTRR, MTX1, MUC1, MUC22, MUC5B, MUCL3, MUL1, MVK, MYC, MYD88, MYDGF, MYO18B, MYOM2, N4BP1, NAGLU, NAMPT, NAT2, NAV2, NCAM1, NCF1, NCF2, NCKIPSD, NCOA5, NEBL, NECAB2, NELFCD, NELFE, NFAT5, NFATC1, NFE2L2, NFKB1, NFKB2, NFKBIA, NFKBIE, NFKBIL1, NGF, NGFR, NKAPL, NKX2-1, NLRP1, NLRP12, NLRP3, NOD1, NOD2, NOS1, NOS2, NOS3, NOTCH1, NOTCH4, NPPB, NPSR1, NPY, NR0B1, NR1I2, NR3C1, NR4A2, NR4A3, NRM, NTF3, NTF4, NTN1, NUDT10, NUDT15, NUP62, NUP88, NXF1, OGG1, OLAH, OLIG3, OLR1, OPRD1, OPRK1, OPRM1, OR12D3, OR2H2, OR5V1, ORAI1, ORM1, OS9, OSCAR, OSM, P2RX7, P4HB, PADI2, PADI3, PADI4, PAEP, PAH, PAK3, PAPOLA, PARP1, PAX5, PBX2, PCBD1, PCDH15, PCNA, PCSK6, PDCD1, PDCD1LG2, PDE2A, PDE3A, PDE4A, PDE4B, PDE4D, PDE5A, PDGFB, PDGFRB, PDPK1, PDPN, PDS5A, PECAM1, PER2, PF4, PFKFB3, PFKM, PGBD1, PGD, PGF, PGR, PHACTR3, PHF19, PHRF1, PHTF1, PIK3CA, PIK3CB, PIK3CD, PIK3CG, PIK3R1, PIK3R2, PIK3R3, PIP4K2C, PIWIL2, PLA2G10, PLA2G1B, PLA2G2A, PLA2G4A, PLAT, PLAU, PLAUR, PLB1, PLCL1, PLCL2, PLD4, PLEK, PLG, PLOD2, PMEL, PML, PMP22, PNOC, PNP, POLDIP2, POLG2, POMC, PON1, POTEM, POU2AF1, POU3F1, POU5F1, PPARA, PPARD, PPARG, PPBP, PPIA, PPIL4, PPL, PPP1CA, PPP1CB, PPP1CC, PPP1R10, PPT2, PRAM1, PRDM1, PRDM10, PRDM16, PRDX5, PREP, PRF1, PRG2, PRG4, PRKCA, PRKCB, PRKCD, PRKCH, PRKCQ, PRKDC, PRKN, PRL, PROC, PRORP, PRR12, PRRC2A, PRRT1, PRRT2, PRSS2, PRSS55, PRTN3, PSG5, PSMA4, PSMB8, PSMB9, PSMD12, PSMD7, PSMD9, PSORS1C1, PSTPIP1, PTCH1, PTEN, PTGDR2, PTGER1, PTGER4, PTGES, PTGS1, PTGS2, PTH, PTHLH, PTK2, PTK2B, PTPN11, PTPN13, PTPN2, PTPN22, PTPN3, PTPRC, PTPRM, PTX3, PXK, PYCARD, RAB14, RAB8A, RABEP1, RABEPK, RAC1, RAC2, RAD51B, RAG1, RAG2, RAP2A, RAPH1, RARA, RARB, RARRES2, RASGRP1, RAVER1, RBFOX1, RBM45, RBP4, RBPJ, RCAN1, RCHY1, REG1A, REL, RELA, RELB, RELN, REN, RETN, RFC1, RGMB, RHO, RHOA, RHOD, RIPK1, RIPK2, RIPK3, RIPOR2, RIT2, RMC1, RNASE2, RNASE3, RNASEH2A, RNASEH2B, RNASEH2C, RNF19A, RNF5, RNPC3, RO60, ROCK2, RORC, ROS1, RPL37A, RPP14, RPP21, RPS18, RPS19, RPS6KA3, RPSA, RSBN1, RTKN2, RUNX1, RUNX2, RXRA, S100A1, S100A12, S100A4, S100A7, S100A8, S100A9, S100B, S1PR1, SAA1, SAA2, SAA4, SAMHD1, SCD5, SCGB1A1, SCN10A, SCN4A, SCO2, SDC1, SDF2L1, SEC14L2, SEC14L3, SELE, SELL, SELP, SEMA3A, SEMA6A, SERPINA1, SERPINA3, SERPINA6, SERPINA7, SERPINC1, SERPINE1, SERPINF1, SERPINH1, SFRP1, SFTA2, SFTPB, SFTPC, SFTPD, SGCZ, SGPL1, SGSM3, SH2B3, SH2D1A, SH3BP4, SH3PXD2A, SH3TC2, SHBG, SHMT1, SIAE, SIGIRR, SIGLEC1, SIGLEC5, SIK1, SIL1, SIRT1, SIRT6, SKIC2, SLC11A1, SLC17A5, SLC19A1, SLC22A1, SLC22A11, SLC22A2, SLC22A4, SLC22A5, SLC22A6, SLC22A7, SLC22A8, SLC25A12, SLC28A3, SLC29A2, SLC2A1, SLC36A2, SLC43A3, SLC44A4, SLC46A1, SLC52A1, SLC6A11, SLC6A14, SLC6A3, SLC6A4, SLC7A11, SLC7A5, SLC7A9, SLCO1A2, SLCO1B1, SLCO1B3, SLCO1C1, SLCO2B1, SLCO6A1, SLPI, SMAD3, SMG7, SMIM40, SMS, SMTNL2, SMUG1, SNRNP70, SNRPA, SNRPD3, SNRPN, SNX9, SOAT1, SOCS1, SOCS3, SOD1, SOD2, SOST, SOX5, SP1, SPARC, SPINK5, SPN, SPP1, SPPL2C, SPRED2, SPRY2, SPSB1, SPTAN1, SPZ1, SQSTM1, SRC, SRD5A2, SRF, SSB, SST, ST6GAL1, ST6GALNAC5, STAG1, STAT1, STAT3, STAT4, STAT5B, STAT6, STEAP4, STING1, STS, SULT1A3, SULT2A1, SUMO1, SUMO4, SUOX, SUPT20H, SYK, SYNGAP1, SYNGR1, SYT1, SYVN1, TAC1, TAC3, TACR1, TACR3, TAGAP, TAP1, TAP2, TAPBP, TBC1D9, TBX21, TBX5, TBXAS1, TCF19, TCIRG1, TCN1, TCP11L1, TDO2, TDRKH, TEC, TEK, TERT, TF, TFF3, TFPI2, TFR2, TFRC, TG, TGFA, TGFB1, TGFB2, TGFB3, TGFBR1, TGFBR2, TGIF1, TH, THBD, THBS1, THPO, TIE1, TIMD4, TIMELESS, TIMP1, TIMP2, TIMP3, TLE3, TLR1, TLR10, TLR2, TLR3, TLR4, TLR5, TLR6, TLR7, TLR8, TLR9, TM7SF2, TMEM179, TMEM187, TMEM235, TMPO, TNC, TNF, TNFAIP2, TNFAIP3, TNFAIP6, TNFRSF10A, TNFRSF10B, TNFRSF11A, TNFRSF11B, TNFRSF12A, TNFRSF13B, TNFRSF13C, TNFRSF14, TNFRSF17, TNFRSF18, TNFRSF1A, TNFRSF1B, TNFRSF25, TNFRSF4, TNFRSF6B, TNFRSF8, TNFRSF9, TNFSF10, TNFSF11, TNFSF12, TNFSF13, TNFSF13B, TNFSF14, TNFSF15, TNFSF4, TNIP1, TNNI3, TNPO3, TNXB, TOP1, TP53, TP63, TPD52, TPI1, TPMT, TPO, TRA, TRAF1, TRAF3IP2, TRAF6, TRAPPC2, TRAPPC2B, TRB, TREM1, TREX1, TRIM10, TRIM15, TRIM21, TRIM26, TRIM31, TRIM39, TRIM39-RPP21, TRIM40, TRPS1, TRPV1, TRPV4, TSBP1, TSLP, TSPAN5, TSPO, TSSK1B, TTN, TTR, TXK, TXN, TXNDC5, TXNIP, TXNRD1, TYK2, TYMP, TYMS, TYR, TYRP1, UBASH3A, UBE2L3, UGT1A10, UGT1A3, UGT1A6, UGT1A7, UGT1A8, UGT1A9, UGT2B4, UGT2B7, UNC13D, UQCC2, USO1, USP50, VARS1, VARS2, VAV1, VCAM1, VDR, VEGFA, VEGFC, VIL1, VIM, VIP, VPREB1, VPS37C, VPS51, VPS52, VTCN1, VTN, VWA7, VWF, WAS, WDFY4, WDR27, WHR1, WIPF1, WNK1, WNT16, WNT5A, XDH, XIAP, XPR1, XRCC1, XRCC4, XRCC5, XRCC6, YY1, ZAP70, ZBTB16, ZFP36, ZGLP1, ZKSCAN4, ZNF175, ZNF302, ZNF334, ZNF354A, ZNF595, ZNF627, ZNF679, ZNRD2, ZPBP2, ZSCAN26

Column: Table2.XLSX-Sheet1-Gene
Caption: Click here for additional data file
Genes (845): ABAT, ABCB1, ABCC1, ABCG2, ABHD6, ABL1, ACACA, ACACB, ACHE, ACP1, ACP3, ACVR1, ADA, ADAM10, ADAM17, ADAM9, ADAMTS4, ADAMTS5, ADCY1, ADCY10, ADCY2, ADCY5, ADH1C, ADIPOQ, ADK, ADORA1, ADORA2A, ADORA2B, ADORA3, ADRA1A, ADRA1B, ADRA1D, ADRA2A, ADRA2C, ADRB1, ADRB2, AGTR1, AGTR2, AHR, AHSA1, AKR1A1, AKR1B1, AKR1B10, AKR1C1, AKR1C2, AKR1C3, AKR1C4, AKT1, AKT2, ALDH2, ALK, ALOX12, ALOX15, ALOX15B, ALOX5, ALOX5AP, ALPG, ALPL, AMD1, AMPD2, AMY1A, ANPEP, AOC3, APEX1, APH1A, APH1B, APLNR, APOB, APP, AR, ARG1, ASAH1, ATIC, ATP4A, ATP4B, ATP5F1B, AURKA, AURKB, AVPR1A, AVPR2, AXL, BACE1, BACE2, BAD, BAX, BAZ2A, BAZ2B, BCHE, BCL2, BCL2A1, BCL2L1, BDKRB2, BIRC2, BIRC5, BLK, BMP1, BMP4, BMX, BRAF, BRD4, BTK, C5AR1, CA1, CA12, CA13, CA14, CA2, CA3, CA4, CA5A, CA5B, CA6, CA7, CA9, CACNA2D1, CALCA, CALM1, CAMK2B, CAPN1, CASP1, CASP3, CASP6, CASP7, CASP8, CASP9, CASR, CAT, CAV1, CBR1, CCKBR, CCL2, CCNA1, CCNA2, CCNB1, CCNB2, CCNB3, CCNC, CCND1, CCND2, CCND3, CCNE1, CCNE2, CCNT1, CCR1, CCR4, CCR5, CD14, CD38, CD40LG, CD81, CDC25A, CDC25B, CDC25C, CDC45, CDC7, CDK1, CDK2, CDK3, CDK4, CDK5, CDK5R1, CDK6, CDK7, CDK8, CDK9, CDKN1A, CDKN2A, CES1, CES2, CETP, CFTR, CHEK1, CHEK2, CHIA, CHRM1, CHRM2, CHRM3, CHRM4, CHRM5, CHRNA2, CHRNA4, CHRNA7, CHRNB2, CHUK, CLDN4, CLK1, CLK2, CLK3, CLK4, CMA1, CNOT7, CNR1, CNR2, COL1A1, COL3A1, COMT, COQ8B, COXFA4, CPB1, CPT1A, CRHR1, CRP, CSF1R, CSK, CSNK1G1, CSNK2A1, CTRB1, CTSB, CTSD, CTSK, CTSL, CTSS, CXCL10, CXCL11, CXCL2, CXCL8, CXCR1, CXCR2, CXCR4, CYP11B1, CYP11B2, CYP17A1, CYP19A1, CYP1A1, CYP1A2, CYP1B1, CYP27A1, CYP2C19, CYP2C9, CYP2D6, CYP3A4, CYP51A1, DAO, DAPK1, DBF4, DCAF5, DDOST, DGAT2, DHCR7, DHFR, DHODH, DIO1, DNM1, DPEP1, DPP4, DRD1, DRD2, DRD4, DUOX2, DUSP3, DUT, DYRK1A, DYRK1B, DYRK2, E2F1, E2F2, EDNRA, EDNRB, EGF, EGFR, EGLN1, EIF4A1, EIF4H, EIF6, ELANE, ELK1, EP300, EPHA1, EPHA2, EPHA3, EPHA4, EPHA5, EPHA6, EPHB2, EPHB3, EPHB4, EPHX2, ERBB2, ERBB3, ERCC5, ERN1, ESR1, ESR2, ESRRA, ESRRB, EZR, F10, F2, F2R, F3, F7, FAAH, FABP1, FABP2, FABP3, FABP4, FABP5, FASN, FBP1, FCER2, FDFT1, FEN1, FFAR1, FGF1, FGF2, FGFR1, FGFR2, FGR, FKBP1A, FLT1, FLT3, FLT4, FNTA, FNTB, FOLH1, FOLR1, FOLR2, FOS, FOSL2, FPGS, FPR1, FPR2, FUCA1, FUT4, FUT7, FYN, G6PD, GABBR1, GABBR2, GABRA1, GABRA2, GABRA3, GABRA5, GABRA6, GABRB2, GABRB3, GABRG2, GAPDH, GART, GBA1, GBA2, GCGR, GCK, GJA1, GLI1, GLI2, GLO1, GLRA1, GLUL, GNRHR, GOT1, GPBAR1, GPER1, GPR18, GPR35, GPR84, GRIA1, GRIA2, GRIK1, GRIK2, GRIN2B, GRK2, GRK6, GRM1, GRM2, GRM4, GRM5, GSK3A, GSK3B, GSR, GSTM1, GSTM2, GSTP1, GUSB, HAO1, HAS2, HCK, HCRTR1, HCRTR2, HDAC1, HDAC10, HDAC11, HDAC2, HDAC3, HDAC4, HDAC5, HDAC6, HDAC7, HDAC8, HDAC9, HIF1A, HK1, HK2, HMGCR, HMOX1, HNF4A, HPGD, HPGDS, HPSE, HRAS, HRH1, HRH3, HRH4, HSD11B1, HSD11B2, HSD17B1, HSD17B14, HSD17B2, HSD17B3, HSD3B1, HSD3B2, HSF1, HSP90AA1, HSP90AB1, HSP90B1, HSPA5, HSPA8, HSPB1, HTR1A, HTR2A, HTR2C, HTR3A, HTR6, HTR7, HTT, ICAM1, IDH1, IDO1, IFNG, IGF1R, IGF2, IGFBP3, IKBKB, IL10, IL1A, IL1B, IL2, IL4, IL6, IL6ST, IMPDH1, IMPDH2, INSR, IRAK4, IRF1, ITGAL, ITGB2, ITK, JAK1, JAK2, JAK3, JUN, KCNA3, KCNA5, KCNH2, KCNJ1, KCNK2, KCNK3, KCNMA1, KCNQ2, KCNQ3, KDM1A, KDM2A, KDM4E, KDM5C, KDR, KIF11, KISS1R, KIT, KLK1, KLK2, LBP, LCK, LDHA, LDHB, LDLR, LGALS1, LGALS3, LGALS7, LGALS9, LIMK2, LIPE, LIPG, LNPEP, LRRK2, LTA4H, LTB4R, LYN, MAOA, MAOB, MAP2, MAP2K1, MAP3K5, MAP3K7, MAP3K8, MAP3K9, MAP4K4, MAPK1, MAPK10, MAPK14, MAPK3, MAPK8, MAPK9, MAPKAPK2, MAPT, MARK1, MBD2, MCL1, MDM2, MDM4, ME1, MELK, MERTK, MET, METAP2, MGAM, MGAT2, MGLL, MGMT, MIF, MKNK1, MME, MMP1, MMP12, MMP13, MMP14, MMP16, MMP2, MMP25, MMP3, MMP7, MMP8, MMP9, MPEG1, MPG, MPO, MT-ND6, MTNR1A, MTNR1B, MTOR, MTTP, MYC, MYLK, NAAA, NAE1, NAMPT, NCF1, NCOA1, NCOA2, NCOR1, NCOR2, NCSTN, NEK1, NEK2, NEK6, NFE2L2, NFKB1, NFKBIA, NKX3-1, NOS2, NOS3, NOX1, NOX4, NPBWR1, NPC1L1, NPEPPS, NPY2R, NPY5R, NQO1, NQO2, NR1D1, NR1H2, NR1H3, NR1H4, NR1I2, NR1I3, NR3C1, NR3C2, NR4A1, NTRK1, NTRK2, NUAK1, NUF2, ODC1, OGA, OLR1, OPRD1, OPRK1, OPRL1, OPRM1, OXTR, P2RX3, P2RX7, P2RY12, PABPC1, PAK4, PANK3, PARP1, PARP2, PCNA, PCOLCE, PDE10A, PDE11A, PDE1A, PDE1B, PDE1C, PDE2A, PDE3A, PDE3B, PDE4A, PDE4B, PDE4C, PDE4D, PDE5A, PDE6D, PDE7A, PDF, PDGFRA, PDGFRB, PDK1, PDPK1, PER2, PFKFB3, PGF, PGGT1B, PGK1, PGR, PHF8, PI4KB, PIK3C2A, PIK3C2B, PIK3CA, PIK3CB, PIK3CD, PIK3CG, PIK3R1, PIM1, PIM2, PIM3, PKIA, PKN1, PLA2G10, PLA2G1B, PLA2G2A, PLA2G5, PLA2G7, PLAA, PLAT, PLAU, PLB1, PLG, PLK1, PNMT, POLB, PON1, POR, PPARA, PPARD, PPARG, PPIA, PPM1A, PPP1CA, PPP3CA, PREP, PRF1, PRKACA, PRKCA, PRKCB, PRKCD, PRKCE, PRKCG, PRKCH, PRKCQ, PRKDC, PRSS1, PSEN1, PSEN2, PSENEN, PSMD3, PTAFR, PTEN, PTGDR2, PTGER1, PTGER2, PTGER3, PTGER4, PTGES, PTGFR, PTGIR, PTGS1, PTGS2, PTK2, PTK6, PTPN1, PTPN11, PTPN2, PTPN6, PTPRC, PTPRF, PTPRS, PYGL, PYGM, QPCT, QPCTL, RAF1, RARA, RARB, RARG, RASA1, RASGRP3, RASSF1, RB1, RBP4, RELA, RET, ROCK1, ROCK2, RORA, RORC, RPS6KA1, RPS6KA2, RPS6KA3, RPS6KA5, RPS6KB1, RUNX1T1, RUNX2, RXRA, RXRB, RXRG, S1PR1, S1PR2, S1PR3, SAE1, SCD, SCN10A, SCN5A, SCN9A, SELE, SELP, SERPINA6, SERPINE1, SGK1, SHBG, SIGMAR1, SIRT1, SIRT2, SIRT3, SLC10A2, SLC19A1, SLC1A3, SLC22A12, SLC22A6, SLC28A2, SLC28A3, SLC29A1, SLC2A1, SLC2A2, SLC2A3, SLC2A4, SLC46A1, SLC5A1, SLC5A2, SLC5A4, SLC5A7, SLC6A2, SLC6A3, SLC6A4, SLC6A9, SLC9A1, SLPI, SMO, SNCA, SOAT1, SOAT2, SOD1, SPHK1, SPHK2, SPP1, SQLE, SRC, SRD5A1, SRD5A2, SREBF1, SREBF2, SSTR1, SSTR2, SSTR3, SSTR4, SSTR5, ST3GAL3, ST6GAL1, STAT1, STAT3, STK17B, STS, SULT1E1, SYK, TAAR1, TACR1, TACR3, TAS2R31, TBXA2R, TBXAS1, TERT, TGFBR1, TGM2, THBD, THRA, THRB, TLR9, TNF, TNKS, TNKS2, TOP1, TOP2A, TP53, TPMT, TRPA1, TRPM8, TRPV1, TSPO, TTK, TTL, TTR, TUBB1, TUBB3, TXK, TYK2, TYMP, TYMS, TYR, TYRO3, UBA2, UGCG, UGT2B7, UTS2R, VCAM1, VCP, VDR, VEGFA, WEE1, XDH, XIAP, YES1, YWHAG

Column: Table2.XLSX-Sheet1-Unnamed_2
Caption: Click here for additional data file
Genes (330): ABCB1, ABCC1, ABCG2, ACACA, ACHE, ACP1, ADA, ADAM10, ADAM17, ADAMTS4, ADAMTS5, ADIPOQ, ADORA2A, ADORA3, ADRB2, AGTR1, AHR, AHSA1, AKR1B1, AKR1B10, AKR1C1, AKR1C2, AKR1C4, AKT1, AKT2, ALOX15, ALOX5, ALPL, ANPEP, APOB, APP, AR, ATIC, BAX, BCHE, BCL2, BCL2A1, BCL2L1, BDKRB2, BIRC5, BLK, BMP4, BRAF, BTK, C5AR1, CA2, CA3, CALCA, CASP1, CASP3, CASP8, CAT, CAV1, CCL2, CCND1, CCR1, CCR4, CCR5, CD14, CD38, CD40LG, CD81, CDK4, CDK6, CDKN1A, CDKN2A, CFTR, CHRM3, CHUK, CMA1, CNR1, CNR2, COL1A1, COMT, CRP, CSF1R, CSK, CTSB, CTSD, CTSK, CTSL, CTSS, CXCL10, CXCL11, CXCL2, CXCL8, CXCR1, CXCR2, CXCR4, CYP11B1, CYP11B2, CYP17A1, CYP19A1, CYP1A1, CYP1A2, CYP1B1, CYP2C19, CYP2C9, CYP2D6, CYP3A4, DHFR, DHODH, DPEP1, DPP4, DRD2, E2F2, EDNRA, EGF, EGFR, ELANE, EPHB2, ERBB2, ESR1, ESR2, ESRRA, F2, F3, FABP2, FCER2, FGF1, FGF2, FGFR1, FKBP1A, FLT1, FOLR2, FPGS, FPR2, G6PD, GABBR1, GABBR2, GRK2, GRK6, GSR, GSTM1, GSTM2, GSTP1, GUSB, HAS2, HDAC3, HDAC9, HIF1A, HMGCR, HMOX1, HRAS, HRH1, HRH4, HSD11B1, HSD11B2, HSD3B1, HSD3B2, HSP90AA1, HSPA5, HTR2A, HTR3A, ICAM1, IDO1, IFNG, IGF1R, IGF2, IGFBP3, IKBKB, IL10, IL1A, IL1B, IL2, IL4, IL6, IL6ST, IMPDH1, IMPDH2, IRAK4, IRF1, ITGAL, ITGB2, JAK1, JAK2, JAK3, JUN, KCNQ2, KCNQ3, KDR, KIT, LBP, LCK, LGALS1, LGALS3, LGALS9, LRRK2, LTA4H, LTB4R, LYN, MAOA, MAP3K5, MAP3K7, MAP3K8, MAPK1, MAPK10, MAPK14, MAPK3, MAPK8, MCL1, MDM2, MIF, MMP1, MMP12, MMP13, MMP14, MMP2, MMP3, MMP7, MMP8, MMP9, MPG, MPO, MTOR, MYC, NAMPT, NCF1, NFE2L2, NFKB1, NFKBIA, NOS2, NOS3, NR1I2, NR3C1, OLR1, OPRD1, OPRK1, OPRM1, P2RX7, PARP1, PCNA, PDE2A, PDE3A, PDE4A, PDE4B, PDE4D, PDE5A, PDGFRB, PDPK1, PER2, PFKFB3, PGF, PGR, PIK3CA, PIK3CB, PIK3CD, PIK3CG, PIK3R1, PLA2G10, PLA2G1B, PLA2G2A, PLAT, PLAU, PLB1, PLG, PON1, PPARD, PPARG, PPIA, PPP1CA, PREP, PRF1, PRKCA, PRKCB, PRKCD, PRKCH, PRKCQ, PRKDC, PTEN, PTGDR2, PTGER4, PTGES, PTGS1, PTGS2, PTK2, PTPN11, PTPN2, PTPRC, RARA, RARB, RBP4, RELA, ROCK2, RORC, RUNX2, S1PR1, SCN10A, SELP, SERPINA6, SERPINE1, SHBG, SIRT1, SLC22A6, SLC28A3, SLC2A1, SLC46A1, SLC6A3, SLC6A4, SLPI, SOAT1, SOD1, SRC, SRD5A2, ST6GAL1, STAT1, STAT3, STS, SYK, TACR1, TACR3, TBXAS1, THBD, TOP1, TP53, TPMT, TRPV1, TSPO, TTR, TXK, TYK2, TYMP, TYMS, TYR, UGT2B7, VCAM1, VDR, VEGFA, XDH, XIAP
